Paper: PMC3605137
Gene lists read by software from the paper's tables and supplementary files (Rummagene). Names were converted to human gene symbols, whatever the organism studied; row order is not kept.

Column: pgen.1003372.s007.docx-0-Genea
Caption: color based on their phenotypes in model organisms, or in humans affected with albinism (**Table S4**)  Candidate loci chosen based on function.(DOCX)  Click here for additional data file
Genes (47): AP3D1, ASIP, ATP7B, ATRN, BLOC1S1, BLOC1S2, BLOC1S3, BLOC1S4, BLOC1S6, DCT, DTNBP1, EDN3, EDNRB, ERCC2, GNA11, GNAQ, GPNMB, HPS1, HPS3, HPS4, HPS5, HPS6, IRF4, KIT, KITLG, LYST, MC1R, MCOLN3, MGRN1, MITF, MLPH, MREG, MYO5A, MYO7A, OCA2, PMEL, POMC, RAB27A, RAB38, RABGGTA, SLC24A4, SLC7A11, SOX10, SOX18, TP53, TYRP1, VPS33A
